Paper: PMC9414148
Gene lists read by software from the paper's tables and supplementary files (Rummagene). Names were converted to human gene symbols, whatever the organism studied; row order is not kept.

Column: 12987_2022_363_MOESM2_ESM.docx-1-Upstream_Regulator
Caption: with those from WT mice, consistent with FPKM values and Crif1 mRNA levels (Fig. **2**)  Additional file 2: Table S1. Information of Antibodies. Table S2. List of upstream regulators related to Crif1 deletion in ECs, determined by IPA
Genes (19): AGT, ATP2A2, AXIN1, CD44, CDKN2A, DGAT1, EGFR, IKBKG, JAG1, KITLG, KRAS, MKNK1, NOTCH1, PPARGC1A, PTH, SPDEF, SUCNR1, TP53, WNT1
